Source: Rummagene, which extracts columns of genes from supplementary tables. Genes are given as human symbols even where the study used another organism, and not in the table's order.

Genes (8): LPL, FADS2, ELOVL5, ELOVL2, SREBF1, FADS1, FAS, HMGCR
Column: fvets-11-1381188.nxml-Table_2-Gene_name

Paper: PMC11165624
